Paper: PMC10636915
Gene lists read by software from the paper's tables and supplementary files (Rummagene). Names were converted to human gene symbols, whatever the organism studied; row order is not kept.

Column: 12864_2023_9782_MOESM5_ESM.xlsx-Sheet1-Supplementary_Table_S6_The_ferroptosis-associated_genes_in_FerrDB_database
Caption: 2. The list of the 25 intersected genes can be found in Supplementary Table **S5**  Supplementary Material 5
Genes (240): HELLS, NCOA4, PRDX1, ATG13, MUC1, PGD, AGPAT3, MAFG, SELENOS, BACH1, DUOX2, PEBP1, ALOX12B, HIC1, SLC2A6, PHKG2, ATG3, VEGFA, MIOX, HIF1A, HSPA5, BMAL1, DDIT4, HMGB1, ATG5, EIF2S1, GOT1, NGB, RPL8, GPT2, IDH1, VLDLR, AKR1C2, ANGPTL7, STEAP3, STAT3, ATF3, DUOX1, GABARAPL2, MTDH, EIF2AK4, NCF2, YY1AP1, PRKAA2, IREB2, HSPB1, DDIT3, KRAS, HAMP, PSAT1, GDF15, SESN2, NOX1, HNF4A, MT3, GPX4, TNFAIP3, HRAS, ENPP2, HSF1, HSD17B11, ISCU, SLC3A2, GABPB1, ALOX5, LPIN1, SLC2A12, RELA, CAV1, MAPK1, SLC2A14, EGFR, MAP3K5, BAP1, XBP1, PLIN4, ACSL3, IL6, CDO1, ATF4, ELAVL1, PLIN2, NF2, EGLN2, CAPG, MAPK9, SLC1A4, IL33, BID, OTUB1, CXCL2, ACSF2, LURAP1L, TUBE1, TFR2, OXSR1, PRDX6, VDAC2, NFS1, AURKA, SQSTM1, RIPK1, SLC1A5, NNMT, SLC38A1, SLC2A3, BRD4, SLC2A8, FH, TRIB3, AIFM2, ACVR1B, ANO6, STMN1, YWHAE, TFRC, ABCC1, SLC7A5, ALB, SLC2A1, MAP1LC3A, PIK3CA, SP1, EMC2, CISD1, DRD5, PROM2, GCH1, MAPK8, MYB, PML, JDP2, DRD4, ATP6V1G2, PTGS2, JUN, TLR4, NOX4, ZFP69B, LPCAT3, HMOX1, ZNF419, TP53, ARRDC3, MAPK14, UBC, GABARAPL1, SCP2, MAPK3, SIRT1, ALOX15, HAVCR1, CDKN2A, AKR1C3, TGFBR1, SCD, NOX5, SETD1B, IFNG, DUSP1, ALOXE3, NQO1, CS, AKR1C1, FANCD2, ATG16L1, FBXW7, MT1G, PCK2, RB1, CHMP6, CISD2, TF, CA9, NOX3, PRKAA1, TMBIM4, KLHL24, ZFP36, CD44, ATM, HBA1, ATG7, FTL, TXNRD1, GLS2, CARS1, NRAS, EPAS1, ASNS, SRC, WIPI2, TP63, RGS4, ATP5MC3, BECN1, LONP1, ULK2, FLT3, FTH1, NFE2L2, ACO1, WIPI1, ULK1, FADS2, SRXN1, CHAC1, SLC7A11, ZEB1, CHMP5, GCLC, DPP4, ATG4D, DNAJB6, CYBB, FTMT, CDKN1A, TSC22D3, RRM2, GPX2, SNX4, SOCS1, SAT1, NOS2, BNIP3, TXNIP, ACSL4, HILPDA, SLC40A1, HERPUD1, MTOR, TFAP2C, ALOX15B, CEBPG, CBS, KEAP1, ALOX12, PANX1, LAMP2, G6PD
